Paper: PMC10043291 (part 3 of 4)
Source: Rummagene, which extracts columns of genes from supplementary tables. Genes are given as human symbols even where the study used another organism, and not in the table's order.

Column: 41467_2023_37286_MOESM5_ESM.xlsx-GOBP_HFonly_Fch_1_25-Unnamed_73
Caption: differentially expressed (DE) between day and night in all groups (Fig. 3a, Supplementary Data **2**)  Supplementary Data 2
Genes (20): CD38 SRSF5 FOXO1 MIA3 CDK6 TBC1D10A PIAS1 HSD17B12 PHKG2 BHMT KLF7 PDCD6IP NUDT1 PTGS1 RHEB HEXIM1 CD300A ETFA STK11 FLCN

Column: 41467_2023_37286_MOESM5_ESM.xlsx-GOBP_HFonly_Fch_1_25-Unnamed_74
Caption: differentially expressed (DE) between day and night in all groups (Fig. 3a, Supplementary Data **2**)  Supplementary Data 2
Genes (20): SAE1 URAD ACAA2 PHLPP1 ZEB1 CXADR ETFB RORA PPP1R3B ATG13 TAOK2 DMAC2 IGFBP4 MIF ACADM TRIM8 SPI1 UNC93B1 RELA RAB1A

Column: 41467_2023_37286_MOESM5_ESM.xlsx-GOBP_HFonly_Fch_1_25-Unnamed_75
Caption: differentially expressed (DE) between day and night in all groups (Fig. 3a, Supplementary Data **2**)  Supplementary Data 2
Genes (20): CD68 TBC1D30 PUM1 SLC27A5 AHR STAT6 BST2 FADS3 NUCKS1 FLOT1 AHCY RNF213 MTDH GDI1 CYP4F11 CYP19A1 PREB RBFOX2 PRKAB1 NPR2

Column: 41467_2023_37286_MOESM5_ESM.xlsx-GOBP_HFonly_Fch_1_25-Unnamed_76
Caption: differentially expressed (DE) between day and night in all groups (Fig. 3a, Supplementary Data **2**)  Supplementary Data 2
Genes (20): DNAJC19 MCCC1 CXCL12 TNFRSF1A CD38 DNAJB14 TAOK2 TNFRSF1B SLC8B1 NAPA AASS CTR9 ANKRD17 ETFA PTGS1 KLF7 WWC1 SLC25A17 RNF152 MMP14

Column: 41467_2023_37286_MOESM5_ESM.xlsx-GOBP_HFonly_Fch_1_25-Unnamed_77
Caption: differentially expressed (DE) between day and night in all groups (Fig. 3a, Supplementary Data **2**)  Supplementary Data 2
Genes (20): NDUFA9 IRS2 MAX MOV10 DYNLL2 NRP1 FLOT1 BAG6 ARHGAP21 TNFRSF1B ACAA2 ABCA2 LILRB4 SPI1 ECHDC1 ETFB ECM1 HIBCH SLC9A1 SEC23A

Column: 41467_2023_37286_MOESM5_ESM.xlsx-GOBP_HFonly_Fch_1_25-Unnamed_78
Caption: differentially expressed (DE) between day and night in all groups (Fig. 3a, Supplementary Data **2**)  Supplementary Data 2
Genes (20): RRM2 EVI5 MGRN1 CLTC PNPT1 PCSK9 MARS1 DDX60 BTG2 SLC27A5 FADS3 TNFRSF1B CSF1R OXA1L RIOK3 NR1H4 CYP2J2 DBT PTGES3 TRIM24

Column: 41467_2023_37286_MOESM5_ESM.xlsx-GOBP_HFonly_Fch_1_25-Unnamed_79
Caption: differentially expressed (DE) between day and night in all groups (Fig. 3a, Supplementary Data **2**)  Supplementary Data 2
Genes (20): TBC1D16 GSTP1 ZEB1 NDUFS4 VAMP2 HSPD1 DECR1 BIRC3 BAG6 ETFA RXRA LPGAT1 NUCKS1 HMGCL PLPP3 SLC25A17 HDAC4 HPRT1 C4BPA CTSA

Column: 41467_2023_37286_MOESM5_ESM.xlsx-GOBP_HFonly_Fch_1_25-Unnamed_80
Caption: differentially expressed (DE) between day and night in all groups (Fig. 3a, Supplementary Data **2**)  Supplementary Data 2
Genes (20): BMF NCKAP1L PDK2 TBC1D9B COX7A2 SLC25A12 KLF7 CTSB USO1 ETFB TNFRSF1B AP2M1 NCOA2 ACSL4 DERA ECHDC1 DAB2 MAPK15 NHERF1 AHR

Column: 41467_2023_37286_MOESM5_ESM.xlsx-GOBP_HFonly_Fch_1_25-Unnamed_81
Caption: differentially expressed (DE) between day and night in all groups (Fig. 3a, Supplementary Data **2**)  Supplementary Data 2
Genes (20): MKKS TBC1D2B CTR9 TRIM22 SGTA FADS3 ACLY CYP2J2 NUDT1 RORA WBP2 STX2 CLTA CSF1 C4BPA TNFRSF1B RNF216 MTDH NDUFV2 SOAT2

Column: 41467_2023_37286_MOESM5_ESM.xlsx-GOBP_HFonly_Fch_1_25-Unnamed_82
Caption: differentially expressed (DE) between day and night in all groups (Fig. 3a, Supplementary Data **2**)  Supplementary Data 2
Genes (20): ELOVL2 MAX SLC25A17 PCBP2 RABEP1 DNAJC15 CAMSAP3 AGRN PILRB LPGAT1 CTSB GTPBP1 MTTP SNAI2 DHX33 JUP ELK1 NDUFS7 XPO1 BTG2

Column: 41467_2023_37286_MOESM5_ESM.xlsx-GOBP_HFonly_Fch_1_25-Unnamed_83
Caption: differentially expressed (DE) between day and night in all groups (Fig. 3a, Supplementary Data **2**)  Supplementary Data 2
Genes (20): ILK PEX14 ECHDC1 ACSL4 USP18 PTGES3 SRSF5 HPGDS JUP FOXK1 PIM1 SDC3 RNF216 MAU2 MKKS CD300A SMURF1 MARS1 NDUFS2 BTG2

Column: 41467_2023_37286_MOESM5_ESM.xlsx-GOBP_HFonly_Fch_1_25-Unnamed_84
Caption: differentially expressed (DE) between day and night in all groups (Fig. 3a, Supplementary Data **2**)  Supplementary Data 2
Genes (20): NBR1 PCBP2 CRTC2 RXRA SAR1B CYP2J2 RAB1A GGA1 SLC44A1 NDUFS1 ARRB2 IL6R RGN PABPC1 DECR1 MMAA ACLY SRSF5 GABARAPL2 TET3

Column: 41467_2023_37286_MOESM5_ESM.xlsx-GOBP_HFonly_Fch_1_25-Unnamed_85
Caption: differentially expressed (DE) between day and night in all groups (Fig. 3a, Supplementary Data **2**)  Supplementary Data 2
Genes (20): PREB ACSL5 RAB1A PDCL3 SAMM50 USP18 ABHD5 THRAP3 ELOVL2 NAGA CCT2 KDM1B NDUFA5 NCOA2 TLE1 LPGAT1 LCP2 GPX4 ZEB1 RGP1

Column: 41467_2023_37286_MOESM5_ESM.xlsx-GOBP_HFonly_Fch_1_25-Unnamed_86
Caption: differentially expressed (DE) between day and night in all groups (Fig. 3a, Supplementary Data **2**)  Supplementary Data 2
Genes (20): FURIN HPGDS NDUFA10 AHR HSPA4 WBP2 FARP2 SLC11A1 PCCA NDUFS6 CCT8 SCARB1 NAPA ACSL4 PREB PHF2 GABARAPL2 TNFAIP1 EXOSC9 MAP3K3

Column: 41467_2023_37286_MOESM5_ESM.xlsx-GOBP_HFonly_Fch_1_25-Unnamed_87
Caption: differentially expressed (DE) between day and night in all groups (Fig. 3a, Supplementary Data **2**)  Supplementary Data 2
Genes (20): PCCB ELK1 ZC3HAV1 TIMM21 MMAA SMAD3 NAPA PDCL3 MOV10 WWP1 ERBB3 TERF1 CTR9 MIF KMO STK11 SEC23A ACAD9 RELA ACLY

Column: 41467_2023_37286_MOESM5_ESM.xlsx-GOBP_HFonly_Fch_1_25-Unnamed_88
Caption: differentially expressed (DE) between day and night in all groups (Fig. 3a, Supplementary Data **2**)  Supplementary Data 2
Genes (20): ACSL5 DLST MAX TGFBR3 KHSRP UBQLN1 ELOVL2 USP30 PLCG1 PTPN22 CYP26B1 MINK1 CRTC2 OXA1L KIFAP3 SEC23A FURIN DNASE1L3 FOXK1 ARG1

Column: 41467_2023_37286_MOESM5_ESM.xlsx-GOBP_HFonly_Fch_1_25-Unnamed_89
Caption: differentially expressed (DE) between day and night in all groups (Fig. 3a, Supplementary Data **2**)  Supplementary Data 2
Genes (20): ADO AASS PLCG1 RAP1A ABHD5 TET3 EP300 PCCA HPGDS WWP1 SEC31A MARS1 VAMP2 RNF144A FZD8 TWNK CSF1R DXO OXA1L ARRB2

Column: 41467_2023_37286_MOESM5_ESM.xlsx-GOBP_HFonly_Fch_1_25-Unnamed_90
Caption: differentially expressed (DE) between day and night in all groups (Fig. 3a, Supplementary Data **2**)  Supplementary Data 2
Genes (20): SUPT5H USP30 ROCK1 SHMT1 KDM1B PGK1 PCCB GADD45A HDAC4 INPP5D CDK2 ALDH1A1 USO1 VAMP2 CDH5 KLHL21 MAP2K7 ANGPTL3 MMAA USP19

Column: 41467_2023_37286_MOESM5_ESM.xlsx-GOBP_HFonly_Fch_1_25-Unnamed_91
Caption: differentially expressed (DE) between day and night in all groups (Fig. 3a, Supplementary Data **2**)  Supplementary Data 2
Genes (19): TRAF4 USO1 PDHA1 PNP TRPM7 CYP19A1 HMGA1 STX2 ACSL5 RIGI PLIN5 TMEM259 PIM1 RNF144A HDAC2 SOAT2 ARAF CSF1 PHF2

Column: 41467_2023_37286_MOESM5_ESM.xlsx-GOBP_HFonly_Fch_1_25-Unnamed_92
Caption: differentially expressed (DE) between day and night in all groups (Fig. 3a, Supplementary Data **2**)  Supplementary Data 2
Genes (19): USP19 FBXL20 TAOK3 VAV2 STX2 CAMSAP3 ARRB2 ADGRF5 SUCLA2 ANKRD27 PCCA SMAD3 TCF3 ADIPOR2 PER1 GNA12 KMO AXL AQP4

Column: 41467_2023_37286_MOESM5_ESM.xlsx-GOBP_HFonly_Fch_1_25-Unnamed_93
Caption: differentially expressed (DE) between day and night in all groups (Fig. 3a, Supplementary Data **2**)  Supplementary Data 2
Genes (20): CRTC2 CACUL1 SERINC5 PCCB WDTC1 SPTBN2 DLST TMEM259 CAMSAP3 PLCG1 ARHGEF10L GPS2 SIN3A RXRA PGD TRIM24 LGALS1 PEX14 MCOLN1 MAD2L1

Column: 41467_2023_37286_MOESM5_ESM.xlsx-GOBP_HFonly_Fch_1_25-Unnamed_94
Caption: differentially expressed (DE) between day and night in all groups (Fig. 3a, Supplementary Data **2**)  Supplementary Data 2
Genes (19): MDH1 NCOA2 ADO SAR1B INPP5D CDK2 EPHA1 AQP11 MMUT FBXL20 PLXND1 PAFAH1B1 PPP6R1 SH3D19 JUN PEX14 ID2 EP300 ACSM3

Column: 41467_2023_37286_MOESM5_ESM.xlsx-GOBP_HFonly_Fch_1_25-Unnamed_95
Caption: differentially expressed (DE) between day and night in all groups (Fig. 3a, Supplementary Data **2**)  Supplementary Data 2
Genes (19): SAMM50 CKS2 NR5A2 SP100 CYP19A1 SUCLG1 NR2F2 SGMS1 KYNU PLA2G7 PLPP3 MAD2L1 SAR1B UBE2V1 TRIM25 HDAC4 GSTP1 TCIRG1 CAPZA1

Column: 41467_2023_37286_MOESM5_ESM.xlsx-GOBP_HFonly_Fch_1_25-Unnamed_96
Caption: differentially expressed (DE) between day and night in all groups (Fig. 3a, Supplementary Data **2**)  Supplementary Data 2
Genes (19): WHAMM SUCLG2 BCL3 PIP5K1C UBE2N RNF111 SAMM50 FBXO9 WBP2 RIGI SCAP NSMAF CPN1 DAZAP2 ALDH1A1 PDK2 SH3D19 KYAT1 HSPA4

Column: 41467_2023_37286_MOESM5_ESM.xlsx-GOBP_HFonly_Fch_1_25-Unnamed_97
Caption: differentially expressed (DE) between day and night in all groups (Fig. 3a, Supplementary Data **2**)  Supplementary Data 2
Genes (20): BHMT MTA1 CD55 GTPBP1 DLD TIMM21 GPRC5C RFFL TRAPPC1 HSPA4 RARA IDH3G PTPMT1 RAPGEF1 NCKAP1L TCF3 CREM IP6K1 TRIP11 ELK1

Column: 41467_2023_37286_MOESM5_ESM.xlsx-GOBP_HFonly_Fch_1_25-Unnamed_98
Caption: differentially expressed (DE) between day and night in all groups (Fig. 3a, Supplementary Data **2**)  Supplementary Data 2
Genes (20): PIAS1 TIMM21 RIGI SERINC5 BET1 SIRPA CPT2 CREM USP22 URAD ABCA2 WDR81 PHKG2 LGALS9 LIMA1 KIFAP3 SUOX ARHGEF10L EIF2S1 ABCE1

Column: 41467_2023_37286_MOESM5_ESM.xlsx-GOBP_HFonly_Fch_1_25-Unnamed_99
Caption: differentially expressed (DE) between day and night in all groups (Fig. 3a, Supplementary Data **2**)  Supplementary Data 2
Genes (20): SEC31A AHCY PPP1R3B ADIPOR2 ID2 CSF1 CACUL1 AGRN TCF3 SKP1 TRAP1 RASGRP3 TTPA MMUT CNIH1 MIA3 HEXIM1 KIFAP3 EIF6 PLXND1

Column: 41467_2023_37286_MOESM5_ESM.xlsx-GOBP_HFonly_Fch_1_25-Unnamed_100
Caption: differentially expressed (DE) between day and night in all groups (Fig. 3a, Supplementary Data **2**)  Supplementary Data 2
Genes (20): SDC3 BTG2 EDEM3 UNC93B1 TNFRSF1A ZEB1 LDB1 HSD17B12 WDTC1 NSDHL SP100 SEC31A SNRPD2 KLHL21 DHRS7B PHLPP1 MCCC1 RAD23B ATP6V1D NME1

Column: 41467_2023_37286_MOESM5_ESM.xlsx-GOBP_HFonly_Fch_1_25-Unnamed_101
Caption: differentially expressed (DE) between day and night in all groups (Fig. 3a, Supplementary Data **2**)  Supplementary Data 2
Genes (20): AGMO SLC44A1 ACADM CD84 HMGA1 BST2 DAB2 ACSM3 CYB5R1 AHR NHERF1 CRTC2 GNAI2 HIBCH KLHL21 PABPC1 PDCD6IP BCL3 CUL5 ZFPM1

Column: 41467_2023_37286_MOESM5_ESM.xlsx-GOBP_HFonly_Fch_1_25-Unnamed_102
Caption: differentially expressed (DE) between day and night in all groups (Fig. 3a, Supplementary Data **2**)  Supplementary Data 2
Genes (20): NR5A2 ACVR1B CYP4F11 PMVK ANKRD17 NAGA EPB41 NDUFA9 CTR9 RAB11B FBXW5 ARRDC3 TRIP11 DMAC2 THRAP3 MYO10 KMT2E ANKRD27 DERA DBT

Column: 41467_2023_37286_MOESM5_ESM.xlsx-GOBP_HFonly_Fch_1_25-Unnamed_103
Caption: differentially expressed (DE) between day and night in all groups (Fig. 3a, Supplementary Data **2**)  Supplementary Data 2
Genes (20): ECM1 KLF13 RAE1 SPTBN2 FERMT2 CHDH AGPAT5 MSN GPS2 PTGS1 RNF213 GPR65 CREM CDC27 EXOSC9 IRF7 ACO1 THRSP NME1 RRM2

Column: 41467_2023_37286_MOESM5_ESM.xlsx-GOBP_HFonly_Fch_1_25-Unnamed_104
Caption: differentially expressed (DE) between day and night in all groups (Fig. 3a, Supplementary Data **2**)  Supplementary Data 2
Genes (20): DMGDH POM121 ZC3HAV1 ID2 FBXO31 ACAA2 CLN5 ATG5 DNAJB14 FH PPP6R1 NR5A2 GK CD68 UXS1 DDX60 FCHO2 PLEKHA8 IRF1 CCNH

Column: 41467_2023_37286_MOESM5_ESM.xlsx-GOBP_HFonly_Fch_1_25-Unnamed_105
Caption: differentially expressed (DE) between day and night in all groups (Fig. 3a, Supplementary Data **2**)  Supplementary Data 2
Genes (20): HMGCL LIN7A SLC27A5 GATM NCKAP1L ASPDH CAPZA1 EPAS1 NUP210 BAG6 DHRS7B PAXIP1 SESN3 TRIM2 KHSRP PRDX3 LDB1 SYNJ2 DNAJA3 WWC1

Column: 41467_2023_37286_MOESM5_ESM.xlsx-GOBP_HFonly_Fch_1_25-Unnamed_106
Caption: differentially expressed (DE) between day and night in all groups (Fig. 3a, Supplementary Data **2**)  Supplementary Data 2
Genes (20): PRKAR2A KDR AGMO ETFA E2F4 WHAMM DXO DHX33 STAT6 ZFPM1 ZNRF3 AP2A1 TNFRSF1B BRD4 VAMP2 RXRA ABCG2 FARSB CLEC7A TALDO1

Column: 41467_2023_37286_MOESM5_ESM.xlsx-GOBP_HFonly_Fch_1_25-Unnamed_107
Caption: differentially expressed (DE) between day and night in all groups (Fig. 3a, Supplementary Data **2**)  Supplementary Data 2
Genes (20): C4BPA NELFE PILRB TRIM24 USO1 PMVK RHEB NCSTN TRAPPC1 TAOK2 CD38 PIAS1 AIFM1 RNF167 NCOA2 ILK KMT2E TKT PIM1 ETFB

Column: 41467_2023_37286_MOESM5_ESM.xlsx-GOBP_HFonly_Fch_1_25-Unnamed_108
Caption: differentially expressed (DE) between day and night in all groups (Fig. 3a, Supplementary Data **2**)  Supplementary Data 2
Genes (20): SEC14L2 HCK HMGA1 FOXK1 TRIM8 COQ10A SPI1 FADS3 BET1 KLF13 PCNP SERPINF2 PABPC1 STIM1 CTSB AGPAT5 SAMD4B STX2 INPP5K GDI1

Column: 41467_2023_37286_MOESM5_ESM.xlsx-GOBP_HFonly_Fch_1_25-Unnamed_109
Caption: differentially expressed (DE) between day and night in all groups (Fig. 3a, Supplementary Data **2**)  Supplementary Data 2
Genes (20): GYS2 THRAP3 TRIM22 RNF216 MAX DNM2 CNIH1 HDAC4 NR5A2 GK ACVR1B GNAI1 NSDHL SLC25A17 UBE2L6 CSF1R RTRAF MTDH PABPC4 ARPC1B

Column: 41467_2023_37286_MOESM5_ESM.xlsx-GOBP_HFonly_Fch_1_25-Unnamed_110
Caption: differentially expressed (DE) between day and night in all groups (Fig. 3a, Supplementary Data **2**)  Supplementary Data 2
Genes (20): PCBP2 RNF152 EPAS1 AP3S1 CDK13 APCS EXOSC9 RBBP6 LDB1 SLIRP RGP1 CCNH NOA1 SNRPD2 SYNJ2 SLC25A12 PLD4 GNAI2 ECHDC1 DVL3

Column: 41467_2023_37286_MOESM5_ESM.xlsx-GOBP_HFonly_Fch_1_25-Unnamed_111
Caption: differentially expressed (DE) between day and night in all groups (Fig. 3a, Supplementary Data **2**)  Supplementary Data 2
Genes (20): CYP2J2 SERBP1 SUPT5H ZFPM1 PPOX GNAI2 BCL9L E2F4 ACO1 SRSF4 GABARAPL2 ARRDC3 PLPP3 PRKD2 USP18 HLA-DMB RNF7 BCL3 CCNC CD55

Column: 41467_2023_37286_MOESM5_ESM.xlsx-GOBP_HFonly_Fch_1_25-Unnamed_112
Caption: differentially expressed (DE) between day and night in all groups (Fig. 3a, Supplementary Data **2**)  Supplementary Data 2
Genes (20): LPGAT1 RPS6KA1 NSMAF AIFM1 ARRDC3 VAV2 TENT4A IRF7 KMT2E PIAS1 GABARAPL2 KIF1B SMARCA5 FH IQGAP1 ABCE1 CCT2 ZNRF1 CPOX GPR65

Column: 41467_2023_37286_MOESM5_ESM.xlsx-GOBP_HFonly_Fch_1_25-Unnamed_113
Caption: differentially expressed (DE) between day and night in all groups (Fig. 3a, Supplementary Data **2**)  Supplementary Data 2
Genes (20): IRF1 CAPN1 NRP1 MEF2A ADRB3 GATM ACSL4 KLF13 MARS1 CLEC7A GPR65 GPS2 PCSK9 FBXO33 CYP4A22 PDCL3 IFI30 CCT8 PUM1 MIA3

Column: 41467_2023_37286_MOESM5_ESM.xlsx-GOBP_HFonly_Fch_1_25-Unnamed_114
Caption: differentially expressed (DE) between day and night in all groups (Fig. 3a, Supplementary Data **2**)  Supplementary Data 2
Genes (20): HECTD3 ADRB3 PILRB FURIN TERF1 CDK2 UNC93B1 SRI ACLY GNAI1 SCARB1 PIK3R3 SLC25A22 PDE3B MERTK ABCG2 GSTP1 MOV10 PAXIP1 CDK8

Column: 41467_2023_37286_MOESM5_ESM.xlsx-GOBP_HFonly_Fch_1_25-Unnamed_115
Caption: differentially expressed (DE) between day and night in all groups (Fig. 3a, Supplementary Data **2**)  Supplementary Data 2
Genes (20): WWP1 CRLS1 GTPBP1 PAQR3 COX5A TGFBR3 HMGA1 CSF1R ELOVL2 PNPLA2 FBXO21 CDK6 SH2B3 WWC1 CD84 CD300A PDK2 SRI MARS1 DYRK1B

Column: 41467_2023_37286_MOESM5_ESM.xlsx-GOBP_HFonly_Fch_1_25-Unnamed_116
Caption: differentially expressed (DE) between day and night in all groups (Fig. 3a, Supplementary Data **2**)  Supplementary Data 2
Genes (20): UBE3B SKP1 PABPC1 MYO10 SGMS1 PPP1R13B MAP3K5 WDTC1 HPGDS PGK1 BCL9L USP30 RAPGEF1 UQCR11 SH2B3 AADAC CLN6 CSNK1G2 TWNK CXADR

Column: 41467_2023_37286_MOESM5_ESM.xlsx-GOBP_HFonly_Fch_1_25-Unnamed_117
Caption: differentially expressed (DE) between day and night in all groups (Fig. 3a, Supplementary Data **2**)  Supplementary Data 2
Genes (19): ARHGEF10L SMARCA5 PIP5K1C USP34 PIK3C2A MMAA ALKBH2 RBFOX2 ATG13 THRAP3 CLN5 MRAP STAP1 CDH5 PDHA1 DNM2 RNF144A RAC2 ALG13

Column: 41467_2023_37286_MOESM5_ESM.xlsx-GOBP_HFonly_Fch_1_25-Unnamed_118
Caption: differentially expressed (DE) between day and night in all groups (Fig. 3a, Supplementary Data **2**)  Supplementary Data 2
Genes (19): TCIRG1 VPS37A PTPMT1 SUCLA2 ACSL5 USP19 TOMM7 SDR9C7 HDAC2 CEPT1 IL6R UBL7 TRIAP1 SGMS1 TRPM7 EXOSC9 DVL3 SLC8B1 HGS

Column: 41467_2023_37286_MOESM5_ESM.xlsx-GOBP_HFonly_Fch_1_25-Unnamed_119
Caption: differentially expressed (DE) between day and night in all groups (Fig. 3a, Supplementary Data **2**)  Supplementary Data 2
Genes (19): GFER TMEM259 RNF111 NOTUM PAQR3 CD68 ZC3HAV1 HM13 AQP4 ABHD3 MTTP PCCA GAA LCP2 PGD NRBP2 PMVK BCL3 PER1

Column: 41467_2023_37286_MOESM5_ESM.xlsx-GOBP_HFonly_Fch_1_25-Unnamed_120
Caption: differentially expressed (DE) between day and night in all groups (Fig. 3a, Supplementary Data **2**)  Supplementary Data 2
Genes (18): PYGL FYCO1 FBXL20 IQGAP1 FRRS1 PCCB PIK3R3 PAN3 MDH1 LYPLAL1 B4GALNT1 CD33 MTA1 BRD4 KHSRP MMP14 MCOLN1 PIK3C2A

Column: 41467_2023_37286_MOESM5_ESM.xlsx-GOBP_HFonly_Fch_1_25-Unnamed_121
Caption: differentially expressed (DE) between day and night in all groups (Fig. 3a, Supplementary Data **2**)  Supplementary Data 2
Genes (20): AKR1E2 RPS4X CDK5 MAD2L1 SPTSSA SP100 SOAT2 SUCLG1 SF1 ANKRD27 GPIHBP1 NRP1 DXO USP22 LILRB4 NELFE AQP11 ATP6V1D CRLS1 IPO7

Column: 41467_2023_37286_MOESM5_ESM.xlsx-GOBP_HFonly_Fch_1_25-Unnamed_122
Caption: differentially expressed (DE) between day and night in all groups (Fig. 3a, Supplementary Data **2**)  Supplementary Data 2
Genes (19): ADGRF5 GNAI1 RARA RPL18A GCLC EPB41 SUPT5H SUCLG2 SEC14L2 PITPNM2 CBLB ALDH1A1 SERPINF2 HSDL2 PPP1R10 SH3D19 DRAM2 CLDN3 PAN3

Column: 41467_2023_37286_MOESM5_ESM.xlsx-GOBP_HFonly_Fch_1_25-Unnamed_123
Caption: differentially expressed (DE) between day and night in all groups (Fig. 3a, Supplementary Data **2**)  Supplementary Data 2
Genes (20): TRIAP1 SSB RIGI PI4K2B IP6K1 RPS4X SIN3A IDH3G TCIRG1 PAQR3 KIF5B FERMT2 IRF7 NCOA6 PRKAB1 SUPT5H TRIM34 CXCL12 OXNAD1 PLCG1

Column: 41467_2023_37286_MOESM5_ESM.xlsx-GOBP_HFonly_Fch_1_25-Unnamed_124
Caption: differentially expressed (DE) between day and night in all groups (Fig. 3a, Supplementary Data **2**)  Supplementary Data 2
Genes (18): RAB11B INPP5D AXL LIMA1 SUOX ASXL2 PFN1 SACM1L IRF1 RPL18A ID2 PPP1R13B RBM8A TCF3 RNF111 HSPB8 FCHO2 ZMPSTE24

Column: 41467_2023_37286_MOESM5_ESM.xlsx-GOBP_HFonly_Fch_1_25-Unnamed_125
Caption: differentially expressed (DE) between day and night in all groups (Fig. 3a, Supplementary Data **2**)  Supplementary Data 2
Genes (17): TRIM25 LGALS1 ETNPPL MRAP LIN7A ZEB1 PAXIP1 SSB TRIP11 AASDHPPT MTA1 PAFAH1B1 CYP19A1 MYRF TTPA CARM1 PLA2G7

Column: 41467_2023_37286_MOESM5_ESM.xlsx-GOBP_HFonly_Fch_1_25-Unnamed_126
Caption: differentially expressed (DE) between day and night in all groups (Fig. 3a, Supplementary Data **2**)  Supplementary Data 2
Genes (17): ALDH1A1 BHMT2 PMM2 SELENOI TTC7A TBC1D10A MAP3K5 RBM8A CD55 CSNK1G2 MAX HMGA1 USP22 AHR MMS19 PNPLA2 ARHGAP21

Column: 41467_2023_37286_MOESM5_ESM.xlsx-GOBP_HFonly_Fch_1_25-Unnamed_127
Caption: differentially expressed (DE) between day and night in all groups (Fig. 3a, Supplementary Data **2**)  Supplementary Data 2
Genes (18): RXRA SASH1 ARHGEF10L CCNH TRIP11 KDR ARID1A BCL9L CTR9 MRI1 IP6K1 ABHD4 CACUL1 SAE1 GTPBP1 AADAC STS TGFBR3

Column: 41467_2023_37286_MOESM5_ESM.xlsx-GOBP_HFonly_Fch_1_25-Unnamed_128
Caption: differentially expressed (DE) between day and night in all groups (Fig. 3a, Supplementary Data **2**)  Supplementary Data 2
Genes (18): EDEM3 TBC1D30 MERTK FITM2 CALCOCO1 HDAC2 FABP2 TNFSF10 TBC1D10A TTC7A TWNK LIMA1 PHKG2 SMARCA5 NCOA2 CTPS1 IRF7 BCL9L

Column: 41467_2023_37286_MOESM5_ESM.xlsx-GOBP_HFonly_Fch_1_25-Unnamed_129
Caption: differentially expressed (DE) between day and night in all groups (Fig. 3a, Supplementary Data **2**)  Supplementary Data 2
Genes (17): GATB IRF2 DNAJC19 TRIAP1 PER1 IRF1 ABHD4 PPP1R3B TTPA MAP3K3 CUL5 SAE1 SP100 SEC14L2 SRI CDK6 SMARCA5

Column: 41467_2023_37286_MOESM5_ESM.xlsx-GOBP_HFonly_Fch_1_25-Unnamed_130
Caption: differentially expressed (DE) between day and night in all groups (Fig. 3a, Supplementary Data **2**)  Supplementary Data 2
Genes (17): CDH5 PAXIP1 GAA TCIRG1 PPA1 FITM2 ERBB3 BRD4 NR2F2 CREB3L3 PPP1R10 DHRS7B DYNLL2 RNF111 TBC1D30 FBXW5 CLDN3

Column: 41467_2023_37286_MOESM5_ESM.xlsx-GOBP_HFonly_Fch_1_25-Unnamed_131
Caption: differentially expressed (DE) between day and night in all groups (Fig. 3a, Supplementary Data **2**)  Supplementary Data 2
Genes (17): STAP1 PUM1 TRIM34 PIM3 NELFE MTA1 PLPP3 EVI5 MINK1 TRPM7 AGMO DNAJC19 NDST2 KIF5B CDC27 PHF1 NCOA6

Column: 41467_2023_37286_MOESM5_ESM.xlsx-GOBP_HFonly_Fch_1_25-Unnamed_132
Caption: differentially expressed (DE) between day and night in all groups (Fig. 3a, Supplementary Data **2**)  Supplementary Data 2
Genes (16): DCAF6 FBXO31 RAB11B SERPINF2 PFN1 POLB SH2B3 DYNLL2 USP22 HSF1 FZD8 IL6R TET3 TBC1D16 PMVK NSMAF

Column: 41467_2023_37286_MOESM5_ESM.xlsx-GOBP_HFonly_Fch_1_25-Unnamed_133
Caption: differentially expressed (DE) between day and night in all groups (Fig. 3a, Supplementary Data **2**)  Supplementary Data 2
Genes (17): C2CD2L AGPAT5 EVI5 IDNK TRIAP1 TRIM2 TBC1D9B GLRX5 NCOA3 NDUFS4 GADD45A SEC14L2 NAF1 CYP4A22 LCP2 EIF2AK1 ATOH8

Column: 41467_2023_37286_MOESM5_ESM.xlsx-GOBP_HFonly_Fch_1_25-Unnamed_134
Caption: differentially expressed (DE) between day and night in all groups (Fig. 3a, Supplementary Data **2**)  Supplementary Data 2
Genes (17): ZNRF3 ZNF609 TRAF4 GK PTPN22 CD33 CCT5 PIK3R3 TBC1D16 UGT2B4 TBC1D2B CCNK NCOA6 COX7A2 PNPT1 SASH1 PBLD

Column: 41467_2023_37286_MOESM5_ESM.xlsx-GOBP_HFonly_Fch_1_25-Unnamed_135
Caption: differentially expressed (DE) between day and night in all groups (Fig. 3a, Supplementary Data **2**)  Supplementary Data 2
Genes (17): CCT7 PSMB1 ATF6 CRLS1 SYNJ2 BCAR1 ASXL2 AP3S1 TNFSF10 NEK4 UVRAG TBC1D9B TAOK3 AS3MT PDE3B RNF167 NDUFV2

Column: 41467_2023_37286_MOESM5_ESM.xlsx-GOBP_HFonly_Fch_1_25-Unnamed_136
Caption: differentially expressed (DE) between day and night in all groups (Fig. 3a, Supplementary Data **2**)  Supplementary Data 2
Genes (17): CCT6A NDUFS7 TBC1D2B PSMB5 RXRA FN3K SRSF4 PLXND1 CSNK1G2 MORF4L2 SLC11A1 SELL MYRF PCNP MAP3K3 ARG1 DLC1

Column: 41467_2023_37286_MOESM5_ESM.xlsx-GOBP_HFonly_Fch_1_25-Unnamed_137
Caption: differentially expressed (DE) between day and night in all groups (Fig. 3a, Supplementary Data **2**)  Supplementary Data 2
Genes (17): KDM1B SLC2A9 ALG13 MGA PSMD6 CD276 PLXNB1 AP3S1 HCK UBE2L6 NDUFS2 ERBB3 MOV10 MMS19 KDM6B KIF1B NCOA2

Column: 41467_2023_37286_MOESM5_ESM.xlsx-GOBP_HFonly_Fch_1_25-Unnamed_138
Caption: differentially expressed (DE) between day and night in all groups (Fig. 3a, Supplementary Data **2**)  Supplementary Data 2
Genes (16): ARHGDIA ARPC1B EZH1 RBBP6 ARID1A PHF2 SRSF4 IPO7 WASF2 NDUFS1 DNASE1L3 PSMA1 CEPT1 MINK1 SEC14L2 NUCKS1

Column: 41467_2023_37286_MOESM5_ESM.xlsx-GOBP_HFonly_Fch_1_25-Unnamed_139
Caption: differentially expressed (DE) between day and night in all groups (Fig. 3a, Supplementary Data **2**)  Supplementary Data 2
Genes (16): CALCOCO1 WBP2 NSDHL ELK4 C2 BTG2 RNF7 ARHGAP17 KLF7 CBLB SIRPA PSMD8 KIF1B NDUFA5 FZD8 ABHD3

Column: 41467_2023_37286_MOESM5_ESM.xlsx-GOBP_HFonly_Fch_1_25-Unnamed_140
Caption: differentially expressed (DE) between day and night in all groups (Fig. 3a, Supplementary Data **2**)  Supplementary Data 2
Genes (16): PABPC1 EPAS1 ELK1 NFIX NDUFA10 GADD45A UVRAG IRF2 IPO7 ZNRF1 C1R SRGAP2 BCAR1 PLD4 RAB43 B4GALNT1

Column: 41467_2023_37286_MOESM5_ESM.xlsx-GOBP_HFonly_Fch_1_25-Unnamed_141
Caption: differentially expressed (DE) between day and night in all groups (Fig. 3a, Supplementary Data **2**)  Supplementary Data 2
Genes (16): MASP1 EIF4EBP1 THOC2 SPTSSA CREB3L3 GTPBP1 ARAF RTRAF RFX5 SELL CBLB E2F4 FBXO33 THRAP3 ARHGEF12 TRAF4

Column: 41467_2023_37286_MOESM5_ESM.xlsx-GOBP_HFonly_Fch_1_25-Unnamed_142
Caption: differentially expressed (DE) between day and night in all groups (Fig. 3a, Supplementary Data **2**)  Supplementary Data 2
Genes (16): HECTD3 PUS7 SHMT1 PHKG2 RAB43 MTA3 PHF1 PDCL3 ARHGAP24 EXOSC9 PITPNM2 PRDX3 PMPCB GTF2H5 CDK13 TAOK3

Column: 41467_2023_37286_MOESM5_ESM.xlsx-GOBP_HFonly_Fch_1_25-Unnamed_143
Caption: differentially expressed (DE) between day and night in all groups (Fig. 3a, Supplementary Data **2**)  Supplementary Data 2
Genes (16): NRBP2 CCNC PLEKHG6 PRKAR2A FBXO21 TRAK2 PPP1R3B PI4K2B MLKL SIRT7 THOC2 ZC3HAV1 DCAF6 EIF4EBP1 DLC1 LRRC32

Column: 41467_2023_37286_MOESM5_ESM.xlsx-GOBP_HFonly_Fch_1_25-Unnamed_144
Caption: differentially expressed (DE) between day and night in all groups (Fig. 3a, Supplementary Data **2**)  Supplementary Data 2
Genes (16): GSDMD RPS6KA1 ZDHHC9 RNF26 MAML2 RALGAPA2 GAA SNAI2 PLXNB1 ATOH8 UBE3B PMPCB NCSTN HSPB8 KHSRP SACM1L

Column: 41467_2023_37286_MOESM5_ESM.xlsx-GOBP_HFonly_Fch_1_25-Unnamed_145
Caption: differentially expressed (DE) between day and night in all groups (Fig. 3a, Supplementary Data **2**)  Supplementary Data 2
Genes (16): PDE2A MEF2A ZDHHC18 HLA-DQB1 RFXANK RIOK3 USP34 ZNF609 STIM1 TRAK2 NDST1 ARHGDIA FAM13A PPID DXO ETNPPL

Column: 41467_2023_37286_MOESM5_ESM.xlsx-GOBP_HFonly_Fch_1_25-Unnamed_146
Caption: differentially expressed (DE) between day and night in all groups (Fig. 3a, Supplementary Data **2**)  Supplementary Data 2
Genes (16): UBL7 SELENOI DDB2 ATG3 ATF6 HEXIM1 HLF ZDHHC9 AIFM1 ARHGAP17 SIPA1L2 HLA-DQA1 EP300 SELENOT CDK8 GAB1

Column: 41467_2023_37286_MOESM5_ESM.xlsx-GOBP_HFonly_Fch_1_25-Unnamed_147
Caption: differentially expressed (DE) between day and night in all groups (Fig. 3a, Supplementary Data **2**)  Supplementary Data 2
Genes (16): DYRK1B FLCN KANK2 CACUL1 HLA-DRB5 TXNRD2 SAMD4B STS NOTUM SRGAP2 ZDHHC18 PHLPP1 STX18 OTUD6B MORF4L2 CAMTA2

Column: 41467_2023_37286_MOESM5_ESM.xlsx-GOBP_HFonly_Fch_1_25-Unnamed_148
Caption: differentially expressed (DE) between day and night in all groups (Fig. 3a, Supplementary Data **2**)  Supplementary Data 2
Genes (16): EPM2AIP1 H2BC13 IGFBP4 ARHGEF12 FABP2 NBR1 TOM1L2 ASXL2 ZNF76 MGA PABPC4 SLC25A23 ATG3 POLR3G LYPLAL1 EDEM3

Column: 41467_2023_37286_MOESM5_ESM.xlsx-GOBP_HFonly_Fch_1_25-Unnamed_149
Caption: differentially expressed (DE) between day and night in all groups (Fig. 3a, Supplementary Data **2**)  Supplementary Data 2
Genes (16): ZNF496 CPN1 IGFBP7 CRP STX18 SLIRP RFK EZH1 CARM1 TOMM40 SPTBN2 CYB5R4 ARHGAP24 MYRF IQGAP2 NPR2

Column: 41467_2023_37286_MOESM5_ESM.xlsx-GOBP_HFonly_Fch_1_25-Unnamed_150
Caption: differentially expressed (DE) between day and night in all groups (Fig. 3a, Supplementary Data **2**)  Supplementary Data 2
Genes (16): PIM3 IRS2 FARSB TOM1L2 GTF2H5 PLEKHG6 SORT1 RUFY3 CDC42EP1 NR2F2 TET3 ELK4 SERBP1 MMS19 HIGD1A SUSD4
